Paper: PMC12542412
Source: Rummagene, which extracts columns of genes from supplementary tables. Genes are given as human symbols even where the study used another organism, and not in the table's order.

Column: 12943_2025_Article_2472.nxml-Table_3-Proteins_Pathways
Genes (19): AHSA1 AKT1 ARID1A BAG3 DDX3X DYRK2 EIF2AK4 HDAC6 HOOK1 MAP2K7 PIM1 PKM PTEN RNF168 SLFN11 SQSTM1 TBK1 TRIB3 TRIM11
